Paper: PMC9853064 (part 1 of 11)
Source: Rummagene, which extracts columns of genes from supplementary tables. Genes are given as human symbols even where the study used another organism, and not in the table's order.

Column: DataSheet_10.xlsx-c2-gene; DataSheet_10.xlsx-c4-gene; DataSheet_10.xlsx-c7-gene
Caption: the expression of genes related to inflammation and antigen presentation ( Figure 6 and **Supplementary File 10**)  Click here for additional data file
Genes (1117): A2M, AAMP, ABI3, ABR, ABRACL, ABTB1, ACOD1, ACP5, ACSL5, ACSL6, ACTG1, ACTN1, ACTN4, ACTR2, ACTR3, ADA, ADA2, ADAM8, ADCY7, ADORA2A, ADORA2B, AFF4, AGFG1, AHCY, AHCYL1, AHNAK, AIF1, AIMP1, AKR7A2, ALCAM, ALDH2, ALDH9A1, ALDOA, ALOX5AP, ALYREF, ANKRD11, ANKRD37, ANO10, ANP32B, ANTXR2, ANXA1, ANXA2, ANXA3, ANXA5, AP1B1, AP2B1, AP3B1, APIP, APOE, APPL1, APRT, ARAF, ARAP2, AREG, ARF1, ARF3, ARHGAP18, ARHGAP26, ARHGDIA, ARHGDIB, ARID3A, ARID5A, ARL4A, ARL6IP1, ARPC2, ARPC4, ARRDC4, ASAH1, ASRGL1, ASS1, ATF1, ATF3, ATF4, ATF7IP, ATOX1, ATP10D, ATP13A3, ATP2B1, ATP5F1A, ATP5F1B, ATP5F1C, ATP5F1D, ATP5IF1, ATP5MC1, ATP5MC2, ATP5MC3, ATP5ME, ATP5MF, ATP5MG, ATP5MJ, ATP5PB, ATP5PD, ATP5PO, ATP6V0A1, ATP6V0D1, ATP6V0E1, ATP6V1A, ATP6V1B2, ATP6V1E1, ATP6V1F, ATP7A, ATRX, BAK1, BANK1, BASP1, BATF3, BAZ1A, BCAP31, BCCIP, BCL2A1, BCL2L15, BCL3, BCL6, BHLHE40, BID, BIN1, BLOC1S6, BLVRA, BMP2K, BNIP3L, BSG, BTG1, BTG2, BTG3, BTK, BZW1, C1QA, C1QB, C1QC, C1R, C2, C3, C3AR1, C5AR1, C5AR2, CA2, CALD1, CALHM6, CALM1, CALM2, CALM3, CALR, CAMK2D, CAP1, CAPG, CAPN2, CAPNS1, CAPRIN1, CARD11, CARD19, CARHSP1, CAST, CCDC167, CCDC69, CCDC88A, CCL3, CCL4, CCL8, CCND3, CCNG1, CCNI, CCNL1, CCPG1, CCR1, CCRL2, CCT2, CCT4, CCT5, CD14, CD163, CD180, CD1A, CD1D, CD1E, CD22, CD300A, CD300H, CD300LB, CD302, CD37, CD38, CD40, CD44, CD48, CD53, CD55, CD59, CD63, CD68, CD72, CD74, CD81, CD82, CD83, CD86, CD99, CDA, CDH10, CDKN1A, CDKN1B, CDKN2D, CEBPD, CEBPE, CEP170, CEP350, CFD, CFL1, CFP, CHCHD10, CHCHD2, CHCHD5, CHD1, CHD4, CHD6, CHI3L1, CHMP2A, CHP1, CHPT1, CIITA, CISD2, CISH, CITED2, CKB, CLEC12A, CLEC4A, CLEC4D, CLEC4E, CLEC5A, CLEC6A, CLEC7A, CLIP1, CLK1, CLTA, CLTC, CMBL, CMTM7, CNBP, CNDP2, CNN2, CNOT7, CNPY3, COIL, COMMD7, COMMD9, COPA, COPE, COPZ1, COQ10B, CORO1A, CORO2A, COTL1, COX14, COX4I1, COX5A, COX5B, COX6A1, COX7A1, COX7B, COXFA4, CREG1, CRLF3, CS, CSF1, CSF1R, CSF3R, CSRNP1, CST3, CTNNAL1, CTSB, CTSC, CTSF, CTSH, CTSS, CUX1, CX3CR1, CXCL10, CXCL2, CXCL8, CXCL9, CXCR4, CYB5R3, CYBA, CYBB, CYC1, CYFIP1, CYP51A1, CYRIB, CYTIP, DAPP1, DAZAP2, DBN1, DBNL, DDIT4, DDOST, DDT, DDX21, DDX5, DEFB1, DEFB4A, DENND3, DENND4A, DGKD, DHRS7, DNAJB1, DNAJB11, DNAJB9, DNAJC13, DNAJC21, DNASE1L3, DNASE2, DSE, DTNBP1, DUSP1, DUSP2, DUSP6, DYNC1H1, DYNC1I2, EBI3, ECE1, EDF1, EEF1A1, EEF1B2, EEF1D, EEF1E1, EEF1G, EEF2, EFHD2, EGR1, EHD4, EID1, EIF1, EIF2S3, EIF3A, EIF3D, EIF3E, EIF3G, EIF3I, EIF3J, EIF3L, EIF3M, EIF4A1, EIF4B, EIF4G2, EIF5A, EIF5B, EMC3, EMILIN2, EMP3, ENO1, ENO3, ENY2, EPB41L2, EPB41L3, ERO1A, ERP29, ESRRA, ESYT1, ETF1, ETV5, EVL, EZR, F13A1, F5, FAM110A, FAM111B, FAM177A1, FAS, FAU, FBL, FBXL5, FBXO38, FCER1G, FCER2, FCGR2B, FCGR3A, FCGRT, FCN1, FDFT1, FDPS, FERMT3, FGD2, FGL2, FGR, FHL3, FIP1L1, FKBP11, FKBP2, FLNA, FLOT2, FNBP1, FOLR2, FOS, FRG1, FRMD4B, FTH1, FUOM, FXR2, FXYD5, FXYD6, GADD45A, GADD45B, GALK1, GAPDH, GAS7, GATD3, GCH1, GDA, GDI2, GGT5, GK, GLIPR1, GLIPR2, GLRX, GLRX5, GLS, GLUL, GMFG, GNAI2, GNAI3, GNG10, GNG11, GNG2, GNG5, GNPDA1, GNPTAB, GNS, GOLGA4, GPBAR1, GPBP1, GPCPD1, GPI, GPR84, GPX1, GPX4, GRK5, GRN, GSN, GSPT1, GSR, GTPBP4, GUCY1B1, GYS1, H1-2, H2AC25, H2AC6, H2AZ1, H3-3B, HCLS1, HERPUD1, HES1, HIF1A, HINT1, HIPK3, HIVEP1, HIVEP3, HK1, HK3, HLTF, HM13, HMGB2, HMGCR, HMGCS1, HMGN1, HMOX1, HNMT, HNRNPA1, HNRNPF, HNRNPK, HNRNPM, HNRNPR, HNRNPU, HP, HPCAL1, HPRT1, HSD17B10, HSP90AA1, HSP90AB1, HSP90B1, HSPA1A, HSPA5, HSPA8, HSPB1, HSPE1, HTRA1, HYOU1, HYPK, ICAM1, ID2, IDH2, IDH3B, IDI1, IER2, IER3, IFI30, IFI35, IFI6, IFIT3, IFITM3, IFNAR2, IFNGR1, IGSF6, IL10RB, IL13RA1, IL16, IL17RC, IL1B, IL1R1, IL1RN, IL2RG, IL4R, IL6R, IL6ST, IL7R, IMPA1, INSIG1, IQGAP1, IRAK2, IRF2, IRF2BP2, IRF5, ISG20, ITGA4, ITGAL, ITGAM, ITGB1, ITGB7, ITM2B, JAML, JDP2, JUN, JUNB, JUND, KARS1, KDELR1, KDELR2, KDM6B, KLF4, KLHL8, KMT2E, KPNA1, KPNB1, KTN1, LACTB, LAMP1, LAMTOR2, LAMTOR4, LAP3, LAPTM4A, LAPTM5, LCP1, LDB1, LDHA, LDHB, LDLR, LFNG, LGALS1, LGALS3, LGALS9, LGMN, LILRA4, LIMD2, LIMS1, LIPA, LMAN2, LPAR6, LPXN, LRP12, LRRC25, LRRK2, LTB4R, LUC7L3, LY75, LY86, LYPLA1, LYST, LYZ, M6PR, MACROH2A1, MALT1, MAN2B1, MANF, MAOA, MAP1LC3A, MAP3K8, MAPK14, MAPK6, MARCKS, MARCKSL1, MAT2A, MATK, MATR3, MBNL1, MBNL2, MBOAT7, MCL1, MDH2, ME2, MEF2A, METRNL, MGST1, MGST3, MICU1, MIDN, MIF, MKNK1, MOCS1, MPP1, MRC1, MRFAP1L1, MS4A7, MS4A8, MSMO1, MSN, MSR1, MSRB1, MT-CO1, MT-ND1, MT1E, MT2A, MTAP, MTCH2, MTSS1, MVP, MX1, MX2, MYADM, MYCBP2, MYH9, MYL12A, MYL6, MYO1F, MYO9A, MYOF, NAAA, NAB1, NACA, NAGA, NAGK, NAIP, NAP1L1, NAPSA, NBR1, NCAPD2, NCF1, NCKAP1L, NCLN, NDE1, NDEL1, NDFIP2, NDRG1, NDUFA11, NDUFA3, NDUFA5, NDUFAB1, NDUFB10, NDUFB5, NDUFB7, NDUFB8, NDUFS2, NDUFS5, NDUFS6, NDUFS7, NDUFS8, NEDD9, NEK6, NFAM1, NFE2, NFE2L2, NFE2L3, NFKB1, NFKBIA, NFKBIZ, NHERF1, NIBAN1, NIFK, NINJ1, NKG7, NLRP3, NME2, NMT1, NOAZFP, NONO, NOP53, NOS2, NPAS2, NPEPPS, NR1H3, NRN1, NRP1, NSA2, NT5C2, NUB1, NUCLEOLIN, NUDT4, NUPR1, OCSTAMP, ODC1, OLR1, OSM, OSTC, OSTF1, OTULINL, OXA1L, P4HA1, P4HB, PABPC1, PABPN1, PACSIN2, PADI4, PAK1, PAK1IP1, PALM2AKAP2, PAM, PCBP2, PCMT1, PDCD4, PDCL3, PDE4B, PDHB, PDIA6, PDP1, PDXK, PEA15, PEAK1, PEBP1, PECAM1, PEDS1, PFDN2, PFKFB3, PFKFB4, PFN1, PGA5, PGAM1, PGD, PGK1, PGP, PHB2, PICALM, PIK3R5, PIM1, PIM3, PKIB, PKM, PLA2G7, PLAAT3, PLAU, PLAUR, PLBD1, PLBD2, PLD3, PLD4, PLEC, PLEK, PLEKHO1, PLIN2, PLP2, PNN, PNP, POLR1F, POLR2G, POLR2L, POR, PPA1, PPARD, PPDPF, PPIB, PPIF, PPP1R15A, PPP2CA, PPP2R5A, PPT1, PRAG1, PRDX1, PRDX2, PRDX5, PRDX6, PRELID1, PRKAR2B, PRKCB, PRKCE, PRR13, PRR5, PSAP, PSMB1, PSMB10, PSMB8, PSMB9, PSMC1, PSME1, PSME2, PSTPIP1, PSTPIP2, PTGER4, PTGS2, PTMS, PTPN1, PTPN2, PTPRC, PTPRCAP, PTPRR, PVR, PXK, PXN, RAB11A, RAB20, RAB32, RAB8B, RABGEF1, RAC1, RACK1, RALB, RAMP2, RAN, RAP1A, RAP1B, RARA, RARRES2, RASA2, RASA3, RASGEF1B, RASGRP2, RASGRP4, RBBP6, RBM25, RBM3, RBM39, RBM8A, RBPJ, RCSD1, REEP5, RELA, RELB, RESF1, RETN, RFC1, RGS1, RGS10, RGS14, RHOQ, RIN3, RLF, RNASE4, RNF13, RNF135, RNF19A, RNF19B, RNF41, RNH1, RRBP1, RSL1D1, RSPRY1, RSRC2, RTF1, RTN4, RTRAF, RYBP, S100A10, S100A11, S100A12, S100A4, S100A8, S100A9, SAMHD1, SAMSN1, SAP30, SAR1A, SARAF, SAT1, SBF2, SBNO2, SC5D, SCP2, SCPEP1, SDC3, SDC4, SDHB, SDHC, SDHD, SEC14L1, SEC61A1, SEC61B, SEC61G, SEC62, SELENOK, SELENOP, SELENOS, SELL, SEM1, SEMA4A, SEMA4D, SEPTIN6, SERBP1, SERF2, SERPINB1, SET, SF3B1, SFPQ, SFT2D1, SGK1, SH2D1B, SH3BGRL, SH3BGRL3, SH3BP1, SH3KBP1, SHISA5, SHTN1, SIGLEC1, SIRPB1, SLA, SLAMF8, SLC11A1, SLC12A7, SLC13A3, SLC15A3, SLC16A1, SLC16A3, SLC1A5, SLC25A3, SLC25A39, SLC25A5, SLC25A6, SLC2A1, SLC2A3, SLC2A6, SLC35G1, SLC38A2, SLC39A8, SLC40A1, SLC46A2, SLC71A1, SLC7A7, SMAP2, SMARCA5, SMARCC1, SMIM3, SMS, SNAI1, SNAPC1, SND1, SNX10, SNX3, SNX5, SOAT1, SOD1, SOD2, SOX4, SPCS3, SPI1, SPRYD3, SQLE, SREBF2, SRGN, SRI, SRPRA, SRSF6, SSR1, SSR2, SSR4, ST3GAL5, ST6GALNAC2, ST6GALNAC4, STAT1, STAT3, STING1, STK17B, STK38, STK4, STOM, STX11, STX2, SUB1, SUCLG1, SULT1A1, SUMO2, SURF4, SVIL, SWAP70, SYNE2, SYNGR2, TAGLN2, TAL1, TALDO1, TARS1, TBC1D1, TBC1D8, TCF7L2, TFE3, TFEC, TGFBI, TGIF1, THBS1, TIFAB, TIMD4, TIMP2, TIPE2, TKT, TLE3, TLR2, TLR4, TLR6, TLR7, TMA7, TMBIM1, TMBIM4, TMBIM6, TMED2, TMED9, TMEM106A, TMEM120A, TMEM131L, TMEM14C, TMEM156, TMEM167A, TMEM256, TMEM51, TMEM86A, TMIGD3, TMOD3, TMSB4X, TMT1A, TNFAIP3, TNFAIP8, TNFRSF10D, TNFRSF1A, TNFRSF21, TNFSF10, TNFSF13, TNIP1, TOP1, TOP2B, TOR1AIP1, TP53INP1, TP53RK, TPI1, TPM4, TPT1, TRAF1, TRAFD1, TREM1, TREM2, TREML2, TRIB1, TRIM65, TRIP12, TRMT10B, TSC22D3, TSC22D4, TSPAN13, TSPAN3, TSPAN32, TSPAN33, TSPO, TTLL1, TUBA1A, TUBA1B, TUBB, TUT4, TWF2, TXN, TXNIP, TYROBP, UAP1, UBA52, UBD, UBE2W, UBL5, UCP2, UGCG, UGP2, UNC119, UNC93B1, UPP1, UQCR10, UQCR11, UQCRB, UQCRFS1, UQCRH, UTP14A, VAMP5, VASP, VAV3, VCAM1, VCAN, VCP, VDAC1, VEGFA, VIM, VMP1, VNN2, VPS13C, VPS28, VPS35, VSIG10L, VSTM1, WDR74, WLS, WSB1, XDH, XTBD1, YBX1, YWHAB, YWHAE, YWHAH, ZBTB21, ZBTB7A, ZC3H10, ZC3H15, ZDHHC20, ZFAND2A, ZFP36, ZFP36L1, ZFP36L2, ZMIZ1, ZMYND11, ZNF292, ZNRF1, ZYX

Column: DataSheet_9.xlsx-mon_mac-gene; DataSheet_9.xlsx-mac_mon-gene
Caption: transcripts for genes commonly associated with macrophages (APOE, TIMD4, CD68) ( Figure 5B and **Supplementary File 9**)  Click here for additional data file
Genes (2043): A2M, AAK1, AAMP, AANAT, ABCA1, ABCA3, ABCC5, ABCD1, ABCG1, ABHD1, ABHD12, ABHD16A, ABL1, ABR, ABRACL, ABTB1, ACAA1, ACACB, ACADM, ACAT1, ACLY, ACO1, ACP2, ACP5, ACSF2, ACSL3, ACSL4, ACSL5, ACSL6, ACSS1, ACSS3, ACTG1, ACTN1, ACTN4, ACTR2, ACTR3, ADA, ADAM10, ADAM15, ADAM9, ADCY7, ADD1, ADD3, ADGRE5, ADGRG5, ADNP, ADORA2A, ADORA2B, ADSS2, AGFG1, AGO1, AGPAT1, AGPAT5, AHCY, AHNAK, AIF1, AK2, AKAP10, AKAP11, AKAP13, AKAP9, AKIRIN2, AKR1A1, AKR1B1, ALCAM, ALDH1A1, ALDH2, ALDOA, ALDOC, ALG6, ALMS1, ALOX5, ALOX5AP, ALYREF, AMFR, ANAPC11, ANAPC13, ANAPC4, ANK3, ANKRD11, ANKRD12, ANP32B, ANP32E, ANTXR2, ANXA1, ANXA11, ANXA2, ANXA5, ANXA6, AOAH, AOC1, AP1B1, AP2A2, AP2S1, APEX1, APLP1, APLP2, APOE, APOO, APP, APPL1, APPL2, APRT, ARAF, ARAP2, ARF1, ARFGEF2, ARGLU1, ARHGAP1, ARHGAP12, ARHGAP17, ARHGAP18, ARHGAP30, ARHGAP31, ARHGAP5, ARHGDIA, ARHGDIB, ARHGEF10L, ARHGEF12, ARHGEF2, ARID5A, ARID5B, ARL11, ARL13B, ARL2, ARL4A, ARL5A, ARL6IP5, ARMC8, ARMCX3, ARPC2, ARPC4, ARPIN, ARRB2, ARRDC2, ARRDC3, ARRDC4, ARSK, ASAH1, ASB3, ASB9, ASH1L, ASIP, ASL, ASPA, ASRGL1, ATF1, ATF3, ATF4, ATF5, ATG3, ATG4C, ATL2, ATM, ATOSA, ATOX1, ATP10D, ATP13A2, ATP13A3, ATP1A1, ATP1B1, ATP1B3, ATP23, ATP2A3, ATP2B1, ATP5MC3, ATP5ME, ATP5MF, ATP5MK, ATP5PB, ATP5PF, ATP6AP1, ATP6AP2, ATP6V0A1, ATP6V0A2, ATP6V0B, ATP6V0D2, ATP6V0E1, ATP6V1E1, ATP6V1F, ATP6V1G1, ATRAID, ATXN2, ATXN2L, ATXN7L3B, AXL, AZIN1, B2M, B3GNT2, BAG2, BAG3, BAIAP2, BAK1, BANF1, BANK1, BATF2, BATF3, BAZ1A, BAZ1B, BCAM, BCAP31, BCAS4, BCL2A1, BCL2L1, BCL2L11, BCL2L14, BCL2L15, BCL6, BCO2, BDH2, BDP1, BHLHE40, BHLHE41, BICD2, BIN1, BIN2, BIRC3, BLOC1S1, BLTP2, BLVRA, BLVRB, BMP2K, BNIP3L, BOD1L1, BPTF, BRI3, BRK1, BRMS1, BRWD1, BSDC1, BSG, BTBD7, BTF3, BTF3L4, BTG1, BTG3, BUD31, BZW1, C1GALT1, C1QA, C1QB, C1QC, C1R, C2, C2CD2L, C3, C3AR1, CADM1, CALCOCO2, CALHM6, CALM1, CALM2, CALR, CALU, CANX, CAP1, CAPG, CAPN1, CAPN15, CAPN2, CAPNS1, CAPZA1, CARD11, CARHSP1, CARS2, CASP4, CAST, CAT, CBLB, CCDC126, CCDC152, CCDC186, CCDC47, CCDC59, CCDC69, CCDC88C, CCDC93, CCL3, CCL8, CCM2, CCND1, CCND2, CCND3, CCNDBP1, CCNG1, CCPG1, CCR1, CCRL2, CCSER1, CCT2, CCT5, CD14, CD180, CD19, CD1A, CD1D, CD1E, CD2, CD22, CD274, CD2AP, CD300A, CD300LB, CD300LG, CD302, CD37, CD38, CD44, CD47, CD48, CD53, CD55, CD58, CD5L, CD63, CD68, CD74, CD81, CD82, CD83, CD84, CD86, CD9, CD99, CDC40, CDC42, CDC42BPB, CDC42EP4, CDH10, CDHR1, CDK13, CDK2AP2, CDK4, CDKN1A, CDKN1B, CDKN2D, CEACAM1, CEBPD, CENPS, CEP120, CEP170, CEP350, CEPT1, CFD, CFDP1, CFI, CFL1, CGGBP1, CHCHD2, CHCHD3, CHD1, CHD3, CHD6, CHD7, CHD9, CHI3L1, CHIC2, CHKA, CHMP2A, CHMP3, CHP1, CHPT1, CHST2, CHSY1, CHURC1, CIB1, CIRBP, CISH, CITED2, CITED4, CKB, CLCC1, CLCN3, CLCN6, CLCN7, CLDN1, CLEC12A, CLEC4A, CLEC4D, CLEC4E, CLEC4F, CLEC5A, CLEC6A, CLIC1, CLIC2, CLINT1, CLIP1, CLN3, CLN8, CLPTM1, CLPTM1L, CMBL, CMIP, CMTM3, CMTM6, CMTM7, CNBP, CNDP2, CNN2, CNN3, CNOT6L, CNPY2, CNRIP1, CNTLN, COMMD4, COMMD9, COMT, COPE, CORO1A, CORO1B, COTL1, COX14, COX6A1, COX7A2, COX7A2L, COX7B, COX8A, COXFA4, CPAP, CPPED1, CPT1A, CREBL2, CREBZF, CREG1, CRIP1, CRIPT, CRK, CRYBG1, CRYBG3, CRYL1, CSF1, CSF1R, CSF2RB, CSF3R, CSK, CSNK1G3, CST3, CST7, CTDSP2, CTNNAL1, CTNNB1, CTNNBL1, CTNS, CTSA, CTSB, CTSC, CTSD, CTSH, CTSK, CTSZ, CTTNBP2, CTTNBP2NL, CUL1, CUTA, CUX1, CWC15, CX3CR1, CXCL10, CXCL16, CXCL8, CXCR4, CYB561A3, CYB5R3, CYBA, CYCS, CYFIP1, CYFIP2, CYP20A1, CYP27A1, CYP2U1, CYP4V2, CYP51A1, CYRIA, CYRIB, CYTH4, CYTIP, DAAM1, DAB2, DAGLB, DAPK1, DAZAP2, DBI, DBNDD2, DCAF12, DCAF8, DCLRE1A, DCPS, DDHD2, DDIT4, DDOST, DDX21, DDX39B, DDX5, DDX52, DEFB1, DEFB4A, DEK, DENND10, DENND1A, DENND1C, DENND3, DENND4A, DEPDC7, DHRS3, DIP2B, DLC1, DLL1, DNAJA1, DNAJB1, DNAJC1, DNAJC15, DNAJC16, DNAJC18, DNAJC3, DNAJC5, DNASE1L3, DNASE2, DNER, DNLZ, DNMT1, DNMT3A, DOCK11, DOCK2, DOCK4, DOK2, DPP7, DPY19L1, DPYSL2, DR1, DRAM2, DSE, DST, DTNBP1, DUSP1, DUSP2, DUSP3, DUSP6, DUT, DYNC1I2, DYNC1LI1, DYNLL1, DYSF, EAPP, EBI3, ECE1, ECH1, ECHS1, ECM1, ECPAS, EEF1B2, EEF1G, EEPD1, EFHD2, EGLN1, EHBP1L1, EHD1, EHD4, EHMT2, EIF2AK4, EIF2S1, EIF2S2, EIF3E, EIF3K, EIF4B, EIF4E3, EIF4EBP1, EIF4G2, EIF4G3, EIF5A, EIF6, ELK3, ELL2, ELOB, ELOC, ELOVL5, EMC10, EMC3, EMD, EMILIN2, EML2, EML4, EMP3, ENO1, ENO3, ENPP2, ENTPD1, ENTPD8, ENY2, EOGT, EPB41L2, EPB41L3, EPC1, EPHA2, EPN1, ERC1, ERGIC3, ERH, ERO1A, ERP29, ESCO1, ESYT1, ETAA1, ETS2, ETV1, ETV6, EVI2B, EVL, EXOC6, EXT1, EYA3, EZH2, EZR, F13A1, F5, F8, FABP5, FADS6, FAM107B, FAM110A, FAM111B, FAM174A, FAM181B, FAM32A, FAM50A, FAS, FASN, FBXL5, FBXW11, FCER1G, FCER2, FCGR1A, FCGR3A, FCGRT, FCN1, FCRL1, FDFT1, FDX1, FES, FGD2, FGL2, FGR, FHIP2A, FHL3, FHOD1, FIG4, FIP1L1, FIS1, FKBP11, FKBP14, FKBP1A, FKBP5, FLNA, FLYWCH2, FMNL2, FNBP4, FNDC3B, FNIP1, FOLR2, FOS, FOXN3, FRMD4A, FRMD4B, FSCN1, FTH1, FTL, FUBP1, FUCA1, FXR2, FXYD5, FXYD6, FYB1, FYN, G6PD, GAB1, GABARAP, GABARAPL1, GADD45A, GADD45B, GALNT1, GALNT3, GAMT, GANAB, GAPDH, GAS2L1, GAS6, GAS7, GBP2, GBP5, GCC2, GCH1, GCHFR, GCNT1, GCSH, GDA, GGA2, GGT5, GGTA1, GHDC, GIMAP8, GK, GLB1, GLG1, GLIPR1, GLIPR2, GLMP, GLS, GLUL, GMFG, GNAI2, GNAI3, GNAS, GNB1, GNB2, GNG10, GNG11, GNG5, GNG7, GNPDA1, GNPTAB, GNS, GOLGA4, GOLGA7, GOLGB1, GOLM2, GOLPH3, GPAA1, GPBP1, GPI, GPNMB, GPR155, GPR171, GPR34, GPR65, GPR87, GPX1, GPX4, GRAMD1A, GRAMD1C, GRAP, GRB2, GRINA, GRK5, GRN, GRPEL1, GRSF1, GSAP, GSDMD, GSE1, GSN, GSTT1, GTF2B, GTF2I, GTPBP3, GUSB, GYPC, H1-2, H2AC25, H2AC6, H2AJ, H2AZ1, H2AZ2, H2BC3, H3-3A, H3-3B, HACD2, HACD3, HADH, HAVCR2, HCK, HCLS1, HDAC1, HEBP1, HERPUD1, HEXA, HEXB, HIF1A, HINT1, HINT2, HIPK3, HK3, HLTF, HLX, HMGA1, HMGB2, HMGCR, HMGCS1, HMGN1, HMOX1, HNMT, HNRNPAB, HNRNPDL, HNRNPK, HNRNPU, HPF1, HPRT1, HPS3, HPSE, HS3ST1, HSD17B4, HSF4, HSP90AA1, HSPA1A, HSPA4, HSPA6, HSPB1, HSPE1, HSPH1, HTATIP2, HTRA1, HYAL1, HYAL2, HYPK, IBTK, ICOS, ID2, IDH1, IDH2, IDI1, IDO1, IER2, IER3, IER3IP1, IER5L, IFI6, IFIH1, IFIT1, IFIT2, IFIT3, IFITM3, IFNGR1, IFT27, IGF1, IGF2R, IGSF6, IK, IL10, IL10RB, IL13RA1, IL15, IL16, IL18, IL1B, IL1RN, IL21R, IL27, IL2RG, IL4I1, IL6ST, IL7R, ILK, INPP4A, INPPL1, INSIG1, IPCEF1, IPO5, IQGAP2, IRAK2, IRAK4, IRF1, IRF3, IRF5, IRF8, ISCA1, ISG15, ITGA4, ITGA9, ITGAL, ITGAM, ITGAV, ITGB1, ITGB2, ITGB7, ITM2B, ITM2C, ITPK1, ITSN1, JAK1, JAML, JDP2, JKAMP, JMJD1C, JPT1, JUN, JUNB, JUND, KANK1, KANSL2, KAT6B, KCNK6, KCTD20, KDM6B, KIAA0513, KIF13B, KIF20B, KIRREL2, KLF10, KLF11, KLHL24, KLHL7, KLHL8, KMT2A, KMT2E, LACTB, LAMP1, LAMP2, LAMTOR1, LAMTOR5, LAP3, LAPTM4B, LAPTM5, LAT, LAT2, LCORL, LCP1, LDAF1, LDB1, LDHA, LDHB, LDLR, LEMD2, LENG8, LEPROT, LEPROTL1, LFNG, LGALS1, LGALS3, LGALS3BP, LGALS9, LGMN, LHFPL2, LIMA1, LIMD2, LIPA, LITAF, LMAN1, LMBRD1, LMO2, LMO4, LNPK, LPCAT1, LPGAT1, LPIN2, LRCH4, LRP12, LRRC25, LRRFIP1, LRRK1, LRRK2, LSM6, LSP1, LTB4R, LTBP1, LUC7L3, LY75, LY86, LY9, LY96, LYN, LYPLA1, LYSET, LYSMD1, LYST, LYZ, M6PR, MACF1, MACROH2A1, MAFG, MAGOH, MAK16, MALSU1, MAN1A1, MAN1C1, MAN2B1, MANBAL, MAOA, MAP1LC3B, MAP2, MAP2K2, MAP2K5, MAP2K6, MAP3K1, MAP3K3, MAP3K5, MAP3K7, MAPK14, MARCHF3, MARCKS, MARCKSL1, MARVELD1, MAT2A, MAT2B, MATK, MBD4, MBNL1, MBNL2, MBOAT1, MBOAT7, MBTPS1, MCF2L, MCFD2, MCL1, MCM3AP, MCM7, MCOLN1, MCRIP1, MDH2, ME2, MED10, MED11, MED12, MED21, MED25, MEF2A, MEF2C, MERTK, METAP2, METRNL, METTL8, MFAP1, MFNG, MFSD11, MGA, MGAT1, MGAT2, MGST1, MGST2, MIA3, MICAL1, MICU1, MICU2, MID1IP1, MIDN, MIGA1, MILR1, MITF, MKLN1, MKNK2, MMP14, MMP19, MMRN1, MOCS1, MORF4L2, MOSPD2, MOSPD3, MPHOSPH9, MPP1, MPPE1, MRAS, MRC1, MRFAP1L1, MS4A7, MSMO1, MSN, MSR1, MSRB1, MT-CO3, MT2A, MTCH1, MTDH, MTMR12, MTPN, MX1, MYC, MYCL, MYD88, MYH9, MYL12A, MYL6, MYLIP, MYO1C, MYO1F, MYO1G, MYO5A, MYO5C, MYO9A, MYO9B, N4BP2, N4BP2L1, NAAA, NABP1, NAGLU, NAIP, NAMPT, NAP1L1, NAPSA, NARS1, NASP, NBR1, NCAPD2, NCEH1, NCF2, NCF4, NCK1, NCKAP1L, NCOA1, NCOA4, NCOR1, NCSTN, NDEL1, NDFIP1, NDRG1, NDST1, NDUFA1, NDUFA11, NDUFA3, NDUFA6, NDUFAB1, NDUFB1, NDUFB10, NDUFB4, NDUFB5, NDUFC1, NDUFS4, NDUFS5, NDUFS6, NECAP2, NECTIN1, NEDD8, NEDD9, NELFA, NENF, NEU1, NFAM1, NFATC1, NFE2, NFE2L1, NFE2L2, NFE2L3, NFKB1, NFKBIA, NFKBIZ, NIBAN1, NIFK, NIN, NINJ1, NIPSNAP2, NKG7, NKTR, NLRC4, NLRP1, NLRP3, NME1, NME2, NMI, NMT1, NOAZFP, NOD2, NOL7, NOP10, NOP58, NPC1, NPC2, NPEPPS, NQO2, NR1H3, NR4A1, NRN1, NRP1, NRTN, NSD1, NSD3, NT5C2, NTPCR, NUB1, NUBP1, NUCB1, NUCKS1, NUDC, NUDT2, NUDT3, NUDT4, NUDT7, NUDT9, NUP210, NUPR1, OARD1, OAT, OAZ1, OCIAD1, OCRL, OGDH, OGFR, OLR1, OPTN, ORMDL2, OSBPL11, OSBPL1A, OSBPL8, OSGEP, OSTF1, OTUD4, OTULINL, OXA1L, P2RX4, P2RY10, P3H1, P4HA1, PABPN1, PACSIN2, PADI4, PAG1, PAK1, PAK2, PALB2, PAM, PAOX, PARG, PARN, PARP1, PARP14, PARP9, PARVB, PARVG, PATL1, PAXBP1, PBDC1, PBRM1, PCF11, PCM1, PCMT1, PCMTD1, PCNP, PCNT, PDCD1LG2, PDCL3, PDE3B, PDE4B, PDGFB, PDXK, PEA15, PEAK1, PECAM1, PEDS1, PEPD, PET100, PFDN2, PFDN4, PFDN5, PFDN6, PFN1, PGAM1, PGAP6, PGD, PGK1, PGPEP1, PHACTR1, PHACTR2, PHACTR4, PHB2, PHF12, PHF3, PHIP, PHTF2, PI4KA, PIGK, PIGP, PIK3C3, PIK3CD, PIK3CG, PILRA, PIM1, PIP4K2A, PITHD1, PJA2, PKIB, PKM, PLA2G15, PLA2G4A, PLA2G5, PLA2R1, PLAAT3, PLAC8, PLAGL1, PLAU, PLBD1, PLCL1, PLD1, PLD3, PLD4, PLEC, PLEKHA1, PLEKHA3, PLEKHF2, PLEKHM1, PLEKHM2, PLGRKT, PLIN2, PLOD1, PLP2, PLPP5, PLSCR2, PLTP, PLXNA2, PLXNB2, PLXNC1, PMEPA1, PNISR, PNN, PNP, PNRC1, PODNL1, POFUT2, POLR1F, POLR2F, POLR2J, POLR2K, POLR2L, PPA1, PPARD, PPARG, PPDPF, PPIB, PPIC, PPM1D, PPP1CA, PPP1R15A, PPP1R18, PPP1R37, PPP1R9A, PPP2CB, PPP2R5A, PPP2R5C, PPP4R2, PPT1, PRAG1, PRCP, PRDX1, PRDX2, PRDX4, PRDX5, PREB, PRELID1, PRKACB, PRKAR2B, PRKCA, PRKCD, PRKCSH, PRMT1, PRNP, PROCA1, PRODH, PROS1, PRP4K, PRPF38B, PRPF39, PRPF40A, PRPSAP1, PRR13, PRR14L, PRR5, PRR5L, PRSS2, PRXL2C, PSAP, PSEN2, PSIP1, PSMA1, PSMA2, PSMA4, PSMA5, PSMA6, PSMA7, PSMB10, PSMB3, PSMB4, PSMB6, PSMB7, PSMB8, PSMB9, PSMD7, PSMD8, PSME1, PSME2, PSMG4, PSPH, PSTPIP1, PTAFR, PTCH1, PTGR2, PTGS2, PTPN1, PTPN12, PTPN2, PTPN6, PTPN9, PTPRC, PTPRCAP, PTPRE, PTTG1IP, PURA, PUS1, PWWP3A, PXDC1, PXN, PYGL, PYROXD2, RAB10, RAB11A, RAB11FIP5, RAB12, RAB18, RAB20, RAB22A, RAB24, RAB27A, RAB42, RAB4B, RAB5IF, RAB7B, RAB8A, RAB8B, RAB9A, RABEP1, RAC1, RAC2, RAD50, RAF1, RALB, RALBP1, RALGPS2, RALY, RAMP1, RAMP2, RAP1B, RAP1GDS1, RAP2B, RAPGEF2, RARA, RARRES1, RARRES2, RASA3, RASAL2, RASGRP4, RASSF3, RASSF5, RBBP6, RBCK1, RBM26, RBM39, RBM42, RBM5, RBM8A, RBPJ, RBX1, RCN1, RCN2, RCSD1, REL, RELB, RELL1, RENBP, REPS1, RERE, RESF1, RETN, RETREG2, REXO2, RFXANK, RGL1, RGL2, RGP1, RGS1, RGS10, RGS18, RGS19, RHOA, RHOG, RHOH, RHOT1, RIDA, RIF1, RILPL2, RIN2, RIN3, RIPOR1, RNASE4, RNF128, RNF130, RNF135, RNF144B, RNF145, RNF168, RNF181, RNF19A, RNF4, RNPEP, RNPS1, ROCK1, ROCK2, RP2, RPN1, RPN2, RRAGC, RRAS, RRBP1, RREB1, RSRC1, RSRC2, RTF1, RTF2, RTN4, RUBCNL, RUFY3, RUNX1, RUNX3, RXRA, RYBP, S100A10, S100A11, S100A12, S100A4, S100A8, S100A9, SAMD4A, SAMD8, SAMHD1, SAMSN1, SAP30, SARAF, SASH1, SASH3, SAT1, SBDS, SBF2, SBNO1, SCAMP2, SCAMP5, SCAND1, SCAP, SCARB1, SCARB2, SCIMP, SCIN, SCP2, SCPEP1, SDAD1, SDC3, SDCBP, SDF2L1, SDF4, SDHAF2, SDHD, SDK1, SEC11C, SEC14L1, SEC61G, SEC63, SEL1L, SELENOF, SELENOP, SELL, SELPLG, SEM1, SEMA4A, SEMA4D, SEPTIN6, SEPTIN7, SEPTIN9, SERF2, SERINC1, SERP1, SERPINB1, SERPINB6, SERPINE1, SESN1, SET, SETD5, SETX, SF3B6, SFMBT1, SFMBT2, SFT2D1, SGK1, SGMS1, SGO2, SGPL1, SGPP1, SGSH, SH2B2, SH2D1B, SH2D3C, SH3BGRL, SH3BGRL3, SH3BP1, SH3KBP1, SHISA5, SHOC2, SIGLEC1, SIPA1, SIPA1L1, SIPA1L2, SIRPA, SIRPB1, SIRT2, SKAP2, SLA, SLAMF6, SLAMF8, SLC11A1, SLC12A7, SLC13A3, SLC15A3, SLC16A1, SLC16A3, SLC1A3, SLC1A5, SLC20A1, SLC25A13, SLC25A19, SLC25A24, SLC25A36, SLC25A39, SLC25A5, SLC26A2, SLC29A1, SLC2A1, SLC2A3, SLC2A6, SLC2A8, SLC30A1, SLC31A2, SLC35F6, SLC35G1, SLC37A2, SLC37A3, SLC39A10, SLC39A11, SLC3A2, SLC40A1, SLC43A1, SLC43A2, SLC44A2, SLC46A1, SLC46A2, SLC49A4, SLC4A7, SLC52A2, SLC66A1, SLC66A2, SLC6A12, SLC6A6, SLC6A9, SLC71A1, SLC7A7, SLC8A1, SLC9A1, SLC9A6, SLC9A9, SLCO2B1, SLF2, SLK, SMAD5, SMAP2, SMARCA1, SMARCA5, SMARCE1, SMC1A, SMC2, SMC5, SMCO4, SMIM3, SMIM7, SMPDL3A, SMS, SNCA, SNF8, SNRK, SNRPB, SNRPB2, SNRPD3, SNRPG, SNU13, SNUPN, SNW1, SNX10, SNX24, SNX29, SNX3, SNX5, SNX9, SOD2, SON, SORBS3, SORL1, SOX4, SP110, SP140L, SPAG9, SPART, SPAST, SPATS2L, SPCS2, SPEN, SPI1, SPIC, SPIRE2, SPN, SPNS1, SPOCK2, SPPL2A, SPRED1, SPRYD3, SPTBN1, SPTSSA, SQLE, SQOR, SRBD1, SREBF1, SREBF2, SREK1, SREK1IP1, SRGAP1, SRGN, SRI, SRRM2, SRSF3, SRSF5, SS18, SSB, SSBP4, SSR1, SSR2, SSR3, ST3GAL2, ST3GAL5, ST3GAL6, ST6GAL1, STAB1, STARD7, STARD8, STAT1, STAT3, STEAP3, STIMATE, STING1, STK17A, STK17B, STK38, STMP1, STRN3, STT3A, STX11, STX12, STX2, STX7, STXBP2, SUCLG2, SUCNR1, SUGP2, SULT1A1, SUMF1, SUMO2, SUSD6, SUZ12, SWAP70, SYF2, SYNE2, TACC1, TADA3, TAGAP, TAGLN2, TAL1, TALDO1, TAOK3, TAP2, TAPBP, TARS1, TAX1BP1, TAX1BP3, TBC1D10B, TBC1D12, TBC1D14, TBC1D8, TBC1D9B, TCF3, TCF4, TCF7L2, TCFL5, TCIRG1, TCN2, TENT5A, TESK2, TET2, TEX12, TEX2, TEX264, TFG, TGFBR2, TGIF1, TIMD4, TIMM44, TIMM8B, TIMP2, TKT, TLE3, TLE4, TLK1, TLN1, TLR2, TLR4, TM4SF5, TM7SF3, TM9SF2, TMBIM1, TMBIM4, TMCC1, TMCC3, TMCO1, TMED2, TMED3, TMEM106C, TMEM134, TMEM14C, TMEM150B, TMEM156, TMEM158, TMEM160, TMEM167A, TMEM168, TMEM170A, TMEM214, TMEM256, TMEM258, TMEM268, TMEM37, TMEM51, TMEM86A, TMEM9B, TMIGD3, TMOD3, TMSB4X, TMTC4, TNFAIP3, TNFAIP8, TNFRSF10D, TNFRSF13C, TNFRSF1A, TNFRSF1B, TNFRSF21, TNFSF10, TNFSF12, TNFSF13, TNIP1, TNRC18, TNRC6A, TOMM22, TOMM6, TOMM7, TOP2B, TOR1A, TOR1AIP1, TOR1B, TOR3A, TP53INP1, TP53RK, TPD52, TPD52L2, TPI1, TPM3, TPM4, TPMT, TPP1, TPT1, TRADD, TRAF2, TRAF3, TRAF3IP3, TRAPPC10, TREM1, TREM2, TREML2, TRIB1, TRIM47, TRIM65, TRIO, TRIP11, TRIP12, TRIR, TRIT1, TRNAU1AP, TRPM2, TRPM7, TRPS1, TSC1, TSC22D1, TSC22D2, TSC22D3, TSPAN11, TSPAN13, TSPAN3, TSPAN33, TSPAN4, TSPAN7, TSPAN9, TSPO, TTC14, TTC17, TTC3, TTYH3, TUBA1B, TUBB, TUBB4A, TUBB6, TUT7, TVP23B, TWF2, TWSG1, TXN, TXNDC12, TXNDC16, TXNIP, TXNRD1, TYROBP, U2AF1L4, UAP1, UAP1L1, UBD, UBE2A, UBE2D1, UBE2D3, UBE2I, UBL3, UBL5, UBN2, UBQLN4, UBTD1, UBXN4, UCP2, UGP2, UHRF2, ULK1, ULK2, UNC119, UNC50, UNC93B1, UPF2, UPF3B, UQCR11, UQCRB, UQCRC1, UQCRFS1, UQCRH, URI1, USO1, USP33, USP36, USP46, USP8, USP9X, UTP3, UTP6, VAC14, VAMP5, VAMP8, VAPB, VASH1, VASP, VAT1, VAV1, VAV3, VCAM1, VCAN, VCP, VDAC1, VDAC2, VEGFB, VIM, VKORC1, VMA22, VMAC, VMP1, VNN2, VPS13C, VPS29, VPS39, VPS4B, VSIG4, VSIR, VSTM1, WARS1, WASF2, WBP4, WDFY2, WDFY3, WDR1, WDR11, WDR46, WDR91, WHR1, WIPF1, WLS, WNK1, WWP1, XAF1, XDH, XRCC5, XRN2, XTBD1, YBEY, YBX1, YEATS2, YIF1B, YPEL3, YTHDC2, YWHAB, YWHAG, YWHAH, ZBTB1, ZBTB18, ZBTB24, ZBTB38, ZBTB4, ZC2HC1A, ZC3H10, ZC3H12D, ZC3H15, ZDHHC13, ZEB1, ZFAND5, ZFC3H1, ZFHX3, ZFP36, ZFP36L2, ZFYVE16, ZFYVE21, ZKSCAN5, ZMIZ2, ZMYM6, ZMYND11, ZMYND15, ZMYND8, ZNF106, ZNF292, ZNF385A, ZNF609, ZNF644, ZNF800, ZNHIT6, ZNRF1, ZNRF2, ZRANB1, ZYX, ZZZ3
